Paper: PMC10149212
Source: Rummagene, which extracts columns of genes from supplementary tables. Genes are given as human symbols even where the study used another organism, and not in the table's order.

Column: main.nxml--Gene
Caption: G3BP1Eif3bTIA-1PABPCAPRIN-1UBAP2Lβ-ActinB-TubulinHSP90AA1HSP90AB1DYRK3
Genes (7): HSP90AB1, DYRK3, HSP90AA1, PABPC1, UBAP2L, TIA1, G3BP1
